Gene lists read by software from the paper's tables and supplementary files (Rummagene). Names were converted to human gene symbols, whatever the organism studied; row order is not kept.

Genes (11): ASCL1, EMC7, MAP2, MAPT, NES, PAX6, POU3F2, PSMB4, SOX1, TH, TUBB3
Column: 11064_2021_Article_3497.nxml--Gene
Caption: Total RNA was extracted using an RNeasy Mini Kit (Cat# 74106, Qiagen). Up to **2**  List of primer sequences used in this studyTUBB3THMAP2NESMAPTPAX6ASCL1BRN2SOX1PSMB4EMC7

Paper: PMC8891101
